Paper: PMC13553282
Source: Rummagene, which extracts columns of genes from supplementary tables. Genes are given as human symbols even where the study used another organism, and not in the table's order.

Column: v1.xml-Table_2-Unnamed_13
Genes (5): FOXP1 CADM1 MGMT YES1 FTO

Column: 44220_2026_698_MOESM4_ESM.xlsx-16_SPrediXcan_Gene-Unnamed_1
Genes (85): NEGR1 C2orf92 TMEM89 ERICH3 NDUFAF3 IP6K2 CCDC71 VCL FMNL1 PPOX PODXL2 ARIH2 MGMT WDR6 KIF13B TMEM52 TPMT ACTR1B COX5B ANKRD36B NEDD4 ZMYND10 HGSNAT CTNNB1 ZNF335 GJA5 NADK KLHDC8B QRICH1 KDM1B HSPA2 PRRX1 AP3M1 PRKAR2A SUOX SLC26A6 ERBB3 TCTA DLGAP4 SCRN3 AKNA HADHA C3orf62 NBPF20 DALRD3 SLC12A5 APBB1 APEH GPX1 DAG1 MLKL EPM2A ANKRD36 ZRANB1 CALML6 BSN CNTLN CLEC1A CFAP74 ADK IHO1 DLX1 CHMP7 CELSR3 P4HTM PCED1B LRRC53 ZBTB25 CAMKV USP19 HSDL2 LIPT2 MST1 P2RY1 SEMA3F GPR75 CYB561D2 BMAL1 NCKAP5L RHOA ZAP70 ZNF33A ZDHHC5 NICN1 CLP1
